Paper: PMC11094586
Gene lists read by software from the paper's tables and supplementary files (Rummagene). Names were converted to human gene symbols, whatever the organism studied; row order is not kept.

Column: ol-28-01-14430.nxml-Table_I-Gene
Genes (7): LGR4, VIPR1, S100A16, TNFRSF11A, GAPDH, FURIN, FGF2

Column: ol-28-01-14430.nxml-Table_III-Gene
Genes (6): TNFRSF11A, VIPR1, FGF2, LGR4, S100A16, FURIN
